Paper: PMC6347389
Gene lists read by software from the paper's tables and supplementary files (Rummagene). Names were converted to human gene symbols, whatever the organism studied; row order is not kept.

Column: v1.xml-Table_5-Gene_symbol
Genes (23): ABR, ACAD10, ACTR2, AKAP13, BAZ2A, C2orf68, CLU, DGKE, DKC1, FEZ1, FUS, LSG1, MKNK1, NCR1, PCNX2, PICALM, PSMG4, PYCR2, RBPJ, RPL22, SEC14L1, UBE3B, ZCCHC2
